Gene lists read by software from the paper's tables and supplementary files (Rummagene). Names were converted to human gene symbols, whatever the organism studied; row order is not kept.

Genes (12): PCDHB16, ZNF667, PTGS1, DNAH11, TRIM47, ZNF558, ANKAR, PCDHB5, PIM3, JAKMIP3, NPIPA6, ZNF233
Column: 44321_2025_362_MOESM1_ESM.pdf-10-PTPN20

Paper: PMC12905373
